Paper: PMC7411471
Source: Rummagene, which extracts columns of genes from supplementary tables. Genes are given as human symbols even where the study used another organism, and not in the table's order.

Column: Table_2.XLSX-Sheet1-GeneName
Caption: (41, 42) and identified mRNAs of 32 candidate genes encompassing potential YTHDC2 binding site (**Supplementary Table 2**)  Identification of 32 candidate genes encompassing potential YTHDC2 binding site from m6AVar and RMbase databases  Click here for additional data file
Genes (32): IFNAR1 ITGB1 EFNA1 LAMB2 RAC1 PIK3CD IGF1R MET CREB3 IFNAR2 MAGI1 LAMA5 BDNF PDPK1 JAK2 TNC COL6A1 RBL2 COL6A3 NR4A1 PTEN CDKN1B COL1A1 RXRA DDIT4 PDGFC ITGA3 PPP2R5B KRAS VEGFA CREB3L4 COL9A3

Column: Table_1.XLSX-Sheet1-Table_S1
Caption: Reagent Kit according to manufacturer's instructions (Takara). The qPCR primer sequences were listed in **Supplementary Table 1**  Primers used for realtime-PCR  Click here for additional data file
Genes (11): METTL3 METTL14 YTHDC2 IGF1R YTHDC1 YTHDF1 WTAP FTO YTHDF2 YTHDF3 ALKBH5
